Paper: PMC8017240
Gene lists read by software from the paper's tables and supplementary files (Rummagene). Names were converted to human gene symbols, whatever the organism studied; row order is not kept.

Column: Table_1.DOCX-0-Gene
Caption: Lasso regression model, and a risk formula was constructed. The coefficients are listed in **Supplementary Table 1**  Click here for additional data file
Genes (26): ANAPC11, ATP6V0B, CDC45, CDC6, CDC7, CENPK, DTL, ECT2, GINS2, HSPE1, KIF11, MCM4, MCM6, ORC1, ORC6, PDRG1, PFDN2, POLD1, POLE2, PSMB3, PSMD3, RFC2, ROMO1, SNRPB, TIMELESS, TPX2

Column: Table_1.DOCX-0-Gene_1
Caption: Lasso regression model, and a risk formula was constructed. The coefficients are listed in **Supplementary Table 1**  Click here for additional data file
Genes (25): BUB1B, CCNA2, CCT3, CDK1, CENPN, CHAF1B, DONSON, DTYMK, EXOSC4, FOXD4, GINS4, MIS18A, MTBP, NVL, PLK1, POLR3K, PRC1, RACGAP1, RAD21, RRM2, RUVBL1, SPC24, TONSL, TRAIP, ZNHIT2
